Gene lists read by software from the paper's tables and supplementary files (Rummagene). Names were converted to human gene symbols, whatever the organism studied; row order is not kept.

Genes (185): KRTAP23-1, LCN2, LOC128092250, CTSE, PEBP4, HHIP, KDM5D, PAEP, CA4, GGTLC1, SCGB1A1, GPC5, HBA1, RAB17, SAA1, GREM1, EPS8L3, CIMIP1, BOLA2, WIF1, RAB25, MT1M, EIF1AY, DNAI1, FGG, ACTG2, SLC6A4, ACKR1, SCGB3A1, H2BC13, SFRP2, XAGE1B, TNFRSF6B, PRICKLE4, ATP6V0C, AZGP1, FGA, MUC5AC, MYZAP, SYT8, H2AC15, H4C15, ST6GALNAC1, PLA2G2A, HLA-DQA2, IGFBP6, LOC128092252, FMC1-LUC7L2, SACK1E, AGR3, MS4A8, SCO2, CYP24A1, CYP4X1, FGL1, EVPL, FGFR4, REG4, ST6GALNAC2, H2AC14, PGC, KLK11, KRT6A, SMIM22, SPINK4, DEFA1B, MCEMP1, DNASE1L3, HIGD1B, H3C14, BPIFB1, RPS4Y1, TFF1, TNNC1, MS4A15, LY96, CSF3, GSTM1, USP9Y, CFAP144, ITM2A, H2AC19, S100A14, TMEM190, ZFY, CFAP100, GRHL2, ACADL, MRPS26, ETDC, S100A8, HOATZ, PKP3, UGT1A6, TPSB2, F11, FABP4, BCL2L2-PABPN1, TNNI2, DDX3Y, H4C14, VEGFD, RBP7, PSCA, HLA-DQB2, COX4I2, SPAG17, PLA2G1B, CFAP276, MT1A, LOC128031833, SELE, TSPAN8, ERN2, LGALS4, H2AC18, H3C15, CFTR, MKKS, ANKRD1, MS4A1, COL11A1, CTAG1A, AQP5, ZBBX, MMP11, DTHD1, UTY, KIAA0408, H2AC7, SCTR, BPIFA1, PRSS2, UBD, SCYGR3, COX7A1, BICDL2, AKR1B10, MAPK15, MMP1, SCN1A, GKN2, TFF3, XAGE1A, ITLN2, COMMD3-BMI1, ITLN1, TFF2, SPINK1, IRX3, MT1F, H3C8, ANXA8L1, RASD1, CRYM, GPM6A, CYP4A11, CST1, S100P, EEF1A2, DPM3, CA9, H4C12, AGBL1, CXCL13, CRTAC1, FXYD1, AMY1C, RSPH1, CEACAM5, AOX1, CHRDL1, CCL20, CXCL10, MYBPC1, APOC2, CLEC3B, CLEC12A, H4C11, CFAP299, TPSAB1, RPL36A-HNRNPH2, MSMB, STEAP1, H2AC13
Column: 41598_2025_14395_MOESM2_ESM.xls-for_analyiss_link_between_missi-Unnamed_2

Paper: PMC12373826
